Paper: PMC5630683
Gene lists read by software from the paper's tables and supplementary files (Rummagene). Names were converted to human gene symbols, whatever the organism studied; row order is not kept.

Column: cr2017121x5.xlsx-TableS5-id; cr2017121x6.xlsx-TableS5-id; cr2017121x10.xlsx-TableS5-id; cr2017121x9.xlsx-TableS5-id; cr2017121x4.xlsx-TableS5-id; and 2 more
Caption: Differential 5hmC loci in gene bodies detected at 5% FDR and 1.2 fold-change in the plasma cfDNA from discovery batch of colorectal cancer patients  Click here for additional data file
Genes (960): A2M, ABCA12, ABCB5, ABHD11, ABI3BP, ABLIM2, ACP2, ACSS3, ADAM18, ADAM2, ADAM20, ADAM32, ADAMTS1, ADAMTS12, ADAMTS17, ADAMTS18, ADAMTS5, ADAMTS6, ADAMTS9, ADAMTSL1, ADCY6, ADCY8, ADGRB3, ADGRF5, ADGRL2, ADGRL3, ADGRL4, AFDN, AGBL1, AGMO, AGXT, AIFM3, ALG10B, ALKAL1, ALX1, AMTN, ANK2, ANKRA2, ANKRD30A, ANKRD30BL, ANKS1B, AP3S1, APBA2, APBB2, APELA, APOBEC1, APOBEC3G, APOL6, ARHGAP20, ARHGAP28, ARHGAP29, ARHGAP44, ARMC5, ARSJ, ASB18, ASB3, ASCL3, ASNS, ASTN1, ASXL3, ATP8B1, ATRNL1, AURKB, AURKC, AXDND1, AXIN2, B3GAT2, BAIAP2L1, BBS9, BCL2L2, BDNF, BEST2, BICC1, BMP2, BMP4, BMP5, BMPER, BNC2, BOLA3, BRF2, BRINP1, BRINP2, BRINP3, BRSK1, BST2, BTBD17, BTNL9, C14orf39, C18orf63, C20orf202, C2CD4D, C4orf17, C6, C6orf58, C7, C8orf34, C8orf89, CA10, CABP5, CACNA1E, CACNA1I, CACNA2D1, CADM1, CADM2, CADPS, CADPS2, CALCB, CALCRL, CALML5, CAMK2D, CAMK4, CAMSAP2, CAP2, CAPN14, CASP5, CASS4, CAV1, CBLB, CCBE1, CCDC110, CCDC127, CCDC134, CCDC141, CCDC154, CCDC178, CCDC27, CCDC39, CCDC50, CCDC59, CCDC60, CCDC8, CCDC85A, CCDC86, CCR4, CCSER1, CD207, CD300LD, CD59, CD84, CDH11, CDH12, CDH13, CDH8, CDO1, CDS1, CEACAM20, CEBPA, CEP112, CERS3, CFH, CFHR5, CHAF1A, CHIA, CHMP2A, CHN1, CHORDC1, CHSY3, CIMIP2B, CLEC10A, CLEC19A, CLEC2L, CLSTN2, CLVS2, CLXN, CNBD1, CNN3, CNTN1, CNTN4, CNTN5, CNTNAP3, CNTNAP3B, CNTNAP4, CNTNAP5, COL12A1, COL19A1, COL1A2, COL21A1, COL5A2, COL8A1, COLEC10, COX7B2, CPA4, CPAP, CPE, CPXM1, CPXM2, CREBRF, CRYBG3, CSF1R, CSMD1, CTNNA2, CTSF, CTSL, CWH43, CXCL12, CYB561A3, CYP39A1, CYP4B1, CYYR1, DAPK3, DBI, DBNDD1, DCC, DCHS2, DCLK1, DDR2, DDX60, DDX60L, DEUP1, DGKB, DHH, DIO2, DIRAS1, DKK2, DLG2, DLK1, DMAC1, DMP1, DNAH5, DNAH6, DNAH9, DNAJB13, DNER, DOCK4, DOCK9, DOK3, DOK5, DPP10, DPP6, DPYSL3, DSC2, DSC3, DSCAM, DSG1, DSG4, DUSP22, EBF2, EBF3, ECEL1, EDNRB, EFCAB6, EFEMP1, EGLN1, ELAVL2, ELMOD2, ELOVL4, EMC4, EMCN, EMP2, EPB41L4A, EPHA3, EPHA4, EPHA5, EPHA6, EPHA7, EPM2A, ERBB4, ERO1A, ESRRG, ETV1, EVPLL, EXT1, EYA1, EYA4, FADS2, FAM110C, FAM13C, FAM171A1, FAM219A, FAM78B, FAT3, FAT4, FBN2, FBXL7, FBXO24, FBXO30, FBXW9, FEZF1, FGF10, FGF14, FGF9, FHIP1A, FHL5, FIBCD1, FIGLA, FILIP1, FLRT2, FMN2, FMO2, FN3K, FOXP2, FOXS1, FREM2, FRMD1, FRMD4A, FSIP2, FST, FSTL1, FUT9, FZD6, GABRB1, GABRB3, GABRG3, GAL, GALNT17, GALNT18, GALNT3, GAP43, GARRE1, GASK1B, GATA6, GCSAML, GDF2, GDF6, GHITM, GIMAP5, GIMAP7, GIMAP8, GJA1, GLIPR1, GLRA1, GMNC, GMPPA, GNA14, GORAB, GP6, GP9, GPHN, GPM6A, GPR108, GPR20, GPR26, GPR39, GPRC5B, GRIA2, GRIA4, GRID2, GRIK2, GRIN2A, GRIN2B, GRM2, GRM5, GSDMA, GULP1, HAS2, HCN1, HCRTR2, HEMGN, HEMK2, HEXIM2, HHIP, HMGCLL1, HOXA1, HOXD10, HOXD3, HRH1, HS3ST1, HS3ST2, HS3ST3A1, HS3ST4, HS6ST3, HSD17B2, HSPB8, HSPD1, HTR1E, HTRA1, HYAL4, ICAM5, IFT20, IGFBP3, IGSF11, IL12A, IL15, IL1A, IL1R1, IL25, IL33, IL6, IMPG1, INHA, INHBB, INSC, IQCJ-SCHIP1, IRS2, ISLR, ITGA2B, ITGA8, ITGBL1, KAZALD1, KBTBD12, KCNB2, KCNC2, KCND2, KCNE3, KCNH5, KCNH7, KCNIP4, KCNK2, KCNS3, KCNU1, KCTD16, KCTD8, KHDRBS3, KIAA1217, KIAA1328, KIAA1671, KIF25, KIF26A, KITLG, KL, KLHL14, KSR2, LAMA2, LAMC2, LAP3, LARGE1, LCN15, LDB2, LGMN, LGSN, LIFR, LINGO2, LIPH, LMCD1, LOXL3, LPA, LPAR2, LRFN3, LRIG1, LRIG3, LRP1B, LRP2BP, LRRC1, LRRC3B, LRRC45, LRRC4C, LRRC52, LRRC55, LRRIQ1, LRRTM4, LTA, LTV1, LVRN, LYL1, LYPD6, LYZL6, LZIC, MAGI1, MAGI2, MAL2, MALL, MARK1, MB21D2, MCC, MCHR1, MCHR2, MDK, MED30, MEDAG, MEIS2, MEOX1, MEOX2, MET, MFRP, MFSD2B, MGAT4A, MGAT4C, MINAR2, MIXL1, MLC1, MLF1, MLIP, MMP16, MMP20, MMP8, MPZL2, MROH2B, MSANTD3, MTUS1, MTX2, MUC16, MUL1, MYH6, MYH7, MYL1, MYO6, MYOCD, NALCN, NALF1, NAV3, NCALD, NCAM1, NCKAP5, NDRG4, NEBL, NECTIN3, NEK10, NELL1, NELL2, NETO1, NHLH1, NKAIN3, NLRP11, NME3, NMNAT2, NMUR2, NOP53, NOS1, NOVA1, NOVA2, NOX4, NPAS2, NPBWR2, NPFFR2, NPIPA5, NPIPB6, NPNT, NPSR1, NPY1R, NR2F2, NR3C2, NR5A1, NRG1, NRG3, NRN1, NRP1, NTN4, NUAK1, NWD2, NXN, NXPE2, NXPH1, OCA2, OCSTAMP, OLFM1, OR6J1, OR7A5, OR9Q1, OSGEP, OSMR, OSR1, OSTN, OVCH1, OXA1L, P2RX6, PALMD, PAPPA2, PARM1, PARVA, PAX3, PBX4, PCDH1, PCDH10, PCDH15, PCDH17, PCDH18, PCDH7, PCLO, PCSK2, PCSK5, PDCD4, PDE10A, PDE1A, PDE1C, PDE3A, PDE6G, PDE7B, PDGFRL, PDLIM3, PDZRN3, PERP, PGR, PHGR1, PHLDA3, PHYHIPL, PI15, PI3, PIGO, PITPNM3, PIWIL1, PLAAT1, PLAC9, PLBD1, PLCE1, PLCXD3, PLEKHA1, PLEKHG1, PLEKHG7, PLEKHH3, PLPP7, PLPPR1, PLPPR4, PLPPR5, PLSCR4, POLR3K, POSTN, PPFIA2, PPIC, PPP1R16B, PPP1R3A, PPP4R4, PREX2, PRKAR2B, PRKCQ, PRKD1, PRR27, PRRX1, PRSS23, PRTFDC1, PSRC1, PTCRA, PTGDR2, PTGFR, PTGIR, PTHLH, PTPN14, PTPRB, PTPRK, PTPRM, PTPRN, PTPRQ, PTPRR, PTPRT, PTX4, PXDN, PXDNL, R3HCC1, RAB27B, RAB2B, RADIL, RAI14, RAMP1, RAPGEF4, RAPGEF5, RAPH1, RASL11B, RASSF8, RASSF9, RBL2, RBM18, RBM24, RBMS3, RBPMS2, RDH13, RDH16, RDM1, REDIC1, RELN, RET, RFC3, RFTN2, RFX6, RGMB, RGR, RGS5, RGS6, RGS7, RGS7BP, RHOJ, RIGI, RIMS1, RIT2, RLN3, RMDN1, RNASE1, RND3, RNF146, RNF180, RNF183, RNF222, ROBO1, ROBO2, RORA, RORB, RP1L1, RSPH1, RSPO3, RTN2, RUNX1T1, S100A11, SACK1B, SAMD12, SAMD5, SASH1, SATB2, SAXO1, SCNN1B, SCNN1G, SEC11C, SEC14L5, SELENBP1, SEMA3A, SEMA3D, SEMA3E, SEMA6A, SEMA6D, SERINC1, SERTAD4, SFRP1, SGCD, SGCE, SH3D19, SH3GL2, SHISA6, SHISA9, SI, SIGLEC12, SIPA1L2, SKIDA1, SLA2, SLC13A1, SLC15A5, SLC17A8, SLC22A17, SLC22A24, SLC24A3, SLC25A11, SLC25A21, SLC26A7, SLC27A6, SLC35D3, SLC35F1, SLC35F4, SLC44A3, SLC44A5, SLC6A15, SLC7A13, SLC8A1, SLC9A3, SLFN14, SLFN5, SLIT2, SLX4, SMIM15, SMKR1, SMOC2, SMR3B, SNAP91, SNCAIP, SNRPB, SNRPE, SNRPN, SNTB2, SNTG2, SNX7, SOHLH1, SORBS2, SOX13, SOX5, SP7, SPACA1, SPAG4, SPATA17, SPATA18, SPATA31D3, SPATA6, SPATA7, SPDYC, SPDYE4, SPHKAP, SPINK5, SPOCK1, SPPL2C, SPRY4, SPTLC3, SPX, SRC, SRRM4, ST6GAL2, STC1, STIM2, STOML2, STPG2, STRA6, STXBP2, STXBP5L, SUCLG2, SULF1, SULT1B1, SUPT20H, SVIP, SWI5, SYNE2, SYNJ2BP-COX16, SYNPR, SYT1, TACC2, TACR1, TACR3, TAFA1, TAS2R1, TBC1D10A, TBC1D12, TBX18, TBX5, TCF7L1, TCP10L, TCP11L2, TDO2, TDRD5, TEAD1, TECRL, TENM3, TENM4, TENT5A, TEPSIN, TEX29, TFAP2A, TFAP2B, TFAP2C, TGFBR1, TGFBR3, THEMIS, THSD1, THSD4, THSD7A, THSD7B, TIMD4, TINAG, TJP1, TLL1, TLR10, TMC1, TMC7, TMCC3, TMEM117, TMEM132D, TMEM178B, TMEM232, TMEM234, TMEM243, TMEM273, TMEM88, TMPRSS11F, TMTC1, TMTC2, TNFRSF10A, TNFRSF10B, TNFRSF10D, TNNT1, TNNT3, TOE1, TPD52L1, TPO, TRABD2B, TRDN, TREM2, TREML2, TRIB2, TRIM40, TRIM58, TRIML1, TRIP13, TRPM6, TRPV3, TSHZ2, TSHZ3, TSLP, TSPAN12, TTC23L, TTC29, TTK, TTLL2, TUBA8, TUBB4A, TUSC3, TYR, UBE2C, UBFD1, UCN2, UCN3, UGT8, UNC5C, UNC5D, USF1, USP53, UTS2, VAT1L, VSTM2A, VWC2L, WBP11, WDR36, WDR64, WDR77, WFIKKN2, WLS, WNT11, WNT9A, WRAP53, WT1, WTIP, WWTR1, XCL1, XKR3, YAP1, YIF1B, YIPF7, ZBED8L, ZBTB49, ZC3H11D, ZCWPW2, ZEB1, ZFAND2B, ZFP1, ZFP36L1, ZFP82, ZIC1, ZIM2, ZMYND12, ZNF107, ZNF208, ZNF253, ZNF268, ZNF331, ZNF35, ZNF382, ZNF415, ZNF420, ZNF441, ZNF454, ZNF460, ZNF470, ZNF471, ZNF480, ZNF486, ZNF493, ZNF506, ZNF532, ZNF534, ZNF559-ZNF177, ZNF568, ZNF569, ZNF572, ZNF573, ZNF578, ZNF596, ZNF616, ZNF626, ZNF66, ZNF667, ZNF675, ZNF677, ZNF680, ZNF683, ZNF699, ZNF71, ZNF714, ZNF728, ZNF732, ZNF737, ZNF780B, ZNF793, ZNF813, ZNF823, ZNF836, ZNF891, ZNF91, ZNF98, ZNF99, ZSWIM2

Column: cr2017121x5.xlsx-TableS6-id; cr2017121x6.xlsx-TableS6-id; cr2017121x10.xlsx-TableS6-id; cr2017121x9.xlsx-TableS6-id; cr2017121x4.xlsx-TableS6-id; and 2 more
Caption: Differential 5hmC loci in gene bodies detected at 5% FDR and 1.2 fold-change in the plasma cfDNA from discovery batch of colorectal cancer patients  Click here for additional data file
Genes (214): ABCA8, ACTRT3, ADGRG1, ADGRG3, ADGRL3, ADH1B, ADH1C, AK6, ALDH3B1, ANAPC16, ANKRD13C, ANTXRL, AOAH, ARFRP1, ARHGAP40, AURKA, BIRC7, BPI, BPIFB1, BPIFB2, BPIFB3, BPIFB4, BPIFB6, BTG1, C1orf105, CABLES2, CARD9, CCM2L, CCN4, CD177, CD244, CD300LB, CD33, CD93, CDCA4, CDCA5, CDH22, CDH26, CDH4, CEACAM3, CEACAM4, CEACAM6, CEACAM7, CEP250, CISH, CLDN1, CLRN3, COL20A1, CRACDL, CRACR2A, CREBRF, CREG2, CXCR2, CYP24A1, CYP2W1, CYP3A7-CYP3A51P, CYP4F3, DES, DNAAF10, DNAJC5, DNMT3B, DSEL, DSN1, EDDM3A, ELF5, ENAM, EPB41L1, FCAR, FCN1, GAPDH, GATA5, GFAP, GOLGA7B, GPR179, GSDMA, HCK, HDGF, HK2, HK3, HNF4A, HOXA11, HRH2, HRH3, IFFO1, IGSF23, IL10, IL18RAP, IL1B, ITGB2, JAML, KCNJ15, KCNJ2, KCNK9, KCNN4, KCNQ2, KCNS1, KIF21B, KIR2DL4, KRT15, KRT36, KRT7, KRT75, KRT78, KRT80, LAPTM5, LCN2, LFNG, LILRA4, LILRB2, LPAR1, LTB4R, LTF, MAT2A, MEFV, MFAP4, MGAM, MKI67, MMP9, MNDA, MPEG1, MSRB1, MUSK, MYLK2, MYT1, NCF4, NECTIN4, NELFE, NKAIN4, NOL4L, NOVA1, NTSR1, OGA, OPRL1, OSR1, PABPC1L, PADI4, PARD6B, PCYOX1, PGC, PIGR, PLAGL2, PMEPA1, POFUT1, POU2F2, PROKR2, PSIP1, PSMA8, PSMG2, PSTPIP1, PTMS, R3HDML, RBBP8NL, RBPJL, REEP2, RELT, RGS19, RIMS4, RORC, RP1, RPL9, RUNX3, S100A9, SACK1C, SACK1D, SALL4, SCARA5, SDC4, SERPINB2, SIGLEC9, SIRPB2, SIRPD, SLC12A5, SLC13A3, SLC17A9, SLC1A3, SLC45A4, SLC7A5, SLCO4A1, SOWAHA, SPATA22, SRMS, SSBP2, STK16, STXBP2, SULF2, SYT8, TCEA2, TCN1, TCTN1, TG, TGFBI, TGM3, TKT, TLX2, TMEM167B, TMEM200C, TMEM69, TMEM71, TREM1, TREML2, TRMT6, TTYH3, UBASH3A, UBE2B, UROC1, USP33, VSTM1, XKR7, ZBP1, ZG16B, ZNF322, ZNF334, ZNF703, ZYX

Column: cr2017121x5.xlsx-TableS7-plasma_cfDNA; cr2017121x6.xlsx-TableS7-plasma_cfDNA; cr2017121x10.xlsx-TableS7-plasma_cfDNA; cr2017121x9.xlsx-TableS7-plasma_cfDNA; cr2017121x4.xlsx-TableS7-plasma_cfDNA; and 2 more
Caption: Differential 5hmC loci in gene bodies detected at 5% FDR and 1.2 fold-change in the plasma cfDNA from discovery batch of colorectal cancer patients  Click here for additional data file
Genes (10): ADAM20, FBXL7, FST, NME3, PERP, PHLDA3, RUNX1T1, SNTG2, SPAG4, SULF1

Column: cr2017121x5.xlsx-TableS7-tissue_gDNA; cr2017121x6.xlsx-TableS7-tissue_gDNA; cr2017121x10.xlsx-TableS7-tissue_gDNA; cr2017121x9.xlsx-TableS7-tissue_gDNA; cr2017121x4.xlsx-TableS7-tissue_gDNA; and 2 more
Caption: Differential 5hmC loci in gene bodies detected at 5% FDR and 1.2 fold-change in the plasma cfDNA from discovery batch of colorectal cancer patients  Click here for additional data file
Genes (62): ABCA8, ACTRT3, AK6, BPIFB4, C1orf105, CCM2L, CD177, CDCA4, CDCA5, CDH26, CLDN1, CLRN3, CRACR2A, DES, DNAJC5, DSEL, DSN1, EDDM3A, HDGF, HK2, HNF4A, HOXA11, IL10, KCNJ2, KRT75, LILRA4, MAT2A, MFAP4, MKI67, MPEG1, MSRB1, MUSK, NELFE, NOVA1, PARD6B, PCYOX1, PGC, PIGR, PLAGL2, PMEPA1, POFUT1, PSMA8, REEP2, RPL9, SALL4, SCARA5, SIGLEC9, SIRPD, SPATA22, STK16, SULF2, TGFBI, TGM3, TLX2, TMEM167B, TMEM200C, TRMT6, ZG16B, ZNF322, ZNF334, ZNF703, ZYX

Column: cr2017121x5.xlsx-TableS8-id; cr2017121x6.xlsx-TableS8-id; cr2017121x10.xlsx-TableS8-id; cr2017121x9.xlsx-TableS8-id; cr2017121x4.xlsx-TableS8-id; and 2 more
Caption: Differential 5hmC loci in gene bodies detected at 5% FDR and 1.2 fold-change in the plasma cfDNA from discovery batch of colorectal cancer patients  Click here for additional data file
Genes (1403): A2M, ABCB5, ABCC1, ABCC12, ABCC2, ABCC8, ABI2, ABLIM2, ACACB, ACAT1, ACO1, ACOT12, ACOT13, ACSM4, ACSS3, ACTR3B, ADAM28, ADAMTS12, ADAMTS16, ADAMTS17, ADAMTS18, ADAMTS5, ADAMTS8, ADAMTS9, ADAMTSL1, ADCY3, ADGB, ADGRE1, ADGRE2, ADGRF4, ADGRL2, ADH1C, ADH4, ADRA1A, ADRA1B, ADTRP, AFDN, AFF4, AGAP1, AGBL1, AGMO, AGXT2, AIM2, AKR1E2, ALDH3A2, ALDH7A1, ALDH8A1, ALPK2, ANGEL2, ANGPT1, ANK2, ANKDD1B, ANKRD31, ANKRD35, ANKS1B, ANLN, ANO3, ANO5, AOAH, APBA1, APBB2, APCDD1, APOD, APOLD1, APPL1, AQP5, ARGFX, ARHGAP11B, ARHGAP20, ARHGAP22, ARHGAP28, ARHGAP29, ARHGAP44, ARHGEF10L, ARHGEF15, ARHGEF28, ARHGEF33, ARID3C, ARK2C, ARL4D, ARL9, ARMC3, ARMC5, ARSJ, ART1, ASB18, ASB8, ASF1B, ASTN1, ASXL3, ATG14, ATL1, ATOH8, ATP13A4, ATP13A5, ATP1A4, ATP2C1, ATP6V0A2, ATP6V1H, ATRNL1, AUNIP, AURKA, AURKC, AXDND1, AXIN2, B3GNT3, B4GALT6, BAIAP2L1, BANK1, BARD1, BCAT1, BCL2A1, BCL2L11, BCL2L12, BCL2L2, BDNF, BET1, BIN2, BLM, BLVRA, BMP2, BMP8B, BMPER, BMS1, BNC2, BRF2, BRINP1, BRINP2, BRIP1, BRSK1, BSPH1, BTBD17, BTNL2, BUB1, BYSL, C10orf67, C12orf75, C1orf115, C1orf116, C1orf198, C2orf81, C4orf17, C4orf33, C6, C6orf118, C6orf15, C7, C7orf57, C8A, C9orf43, CA10, CA13, CACNA1E, CACNB4, CADM1, CADPS, CADPS2, CAGE1, CALCB, CALM3, CALML5, CALR, CAMK2D, CAMK4, CAP2, CAPN14, CASKIN1, CASS4, CATSPER1, CBR4, CBX1, CCBE1, CCDC134, CCDC136, CCDC157, CCDC198, CCDC27, CCDC50, CCDC59, CCDC68, CCDC8, CCDC85A, CCDC85C, CCDC92, CCL18, CCR4, CCT2, CCT8L2, CCZ1B, CD1A, CD2, CD22, CD226, CD27, CD300E, CD300LD, CD36, CD3E, CD5, CD55, CD59, CD5L, CD84, CDC26, CDC45, CDH1, CDH11, CDH2, CDH6, CDK5R1, CDKL4, CDON, CDS1, CENPK, CENPO, CENPU, CEP112, CEP120, CEP135, CEP295, CEP41, CERS3, CFAP100, CFAP210, CFAP300, CFAP418, CFAP45, CFAP61, CFAP69, CFAP92, CFHR5, CHAF1A, CHD3, CHDH, CHEK1, CHGA, CHRM3, CHRNA1, CHST9, CHTF8, CILP, CIMAP1D, CIMAP2, CIMIP2B, CIMIP6, CISH, CKAP2, CLDN14, CLDN4, CLEC1A, CLEC4F, CLHC1, CLNK, CLPX, CLVS2, CLXN, CMKLR2, CMTM2, CMTM8, CMYA5, CNN3, CNTN4, CNTNAP3, CNTNAP4, CNTNAP5, COL19A1, COL22A1, COL24A1, COL4A3, COL5A2, COL6A2, COL8A1, COLEC10, COPRS, COPS8, COQ2, CORIN, CPAP, CPE, CPNE1, CPQ, CR1, CR1L, CRACD, CRB1, CREBRF, CRY2, CRYBB3, CSF1R, CSRNP3, CSRP3, CST3, CTTN, CWH43, CX3CR1, CXCL13, CXCL6, CYB561A3, CYP1A1, CYP1A2, CYP27A1, CYP39A1, CYP3A7-CYP3A51P, CYP4B1, CYP4F12, CYP4X1, DAAM2, DAB2IP, DACT1, DACT2, DAPL1, DAPP1, DCDC1, DCHS2, DCLK1, DDAH1, DDR2, DDX18, DEFB124, DEPDC1, DEUP1, DGKB, DGKG, DIP2C, DIPK1A, DIRAS2, DIXDC1, DKK1, DKK2, DKK3, DLG2, DLGAP5, DNAAF11, DNAH5, DNAH6, DNAH9, DNAI2, DNAJB13, DNAJC6, DNASE2B, DNER, DNM1L, DNM3, DNTTIP1, DOCK4, DOCK9, DPM2, DPP6, DPPA3, DPY19L2, DRC7, DRG2, DSC3, DSG1, DSG4, DSP, DSPP, DTD1, DTX1, DUSP19, DYNC2H1, DYRK4, DYTN, E2F3, EAF2, EBF2, EFCAB3, EFCAB6, EFEMP1, EFEMP2, EGF, EGLN1, EHD3, EIF4E, ELAVL2, ELK4, ELL2, ELOVL2, ELOVL7, EMC3, EML1, EML6, EMP2, ENPEP, ENPP4, ENTHD1, EPB41L4A, EPB41L4B, EPB41L5, EPB42, EPGN, EPM2A, EPN2, ERO1A, ESR1, ESRRG, ETFDH, ETNPPL, ETV1, EVI5, EXOSC4, EXT1, EXTL2, EYA1, EYA4, EZH2, F11, F13A1, FADD, FAM107A, FAM110B, FAM110C, FAM111A, FAM135B, FAM13C, FAM149A, FAM171A1, FAM187B, FAM194C, FAM219A, FAM43A, FAM47E-STBD1, FAM81B, FANK1, FARP1, FAT1, FAT3, FAT4, FBP2, FBXL13, FBXL7, FBXO15, FBXO17, FBXO21, FBXO28, FBXO43, FBXO5, FBXW10, FBXW9, FCER1A, FDX1, FER1L6, FGF14, FGF23, FGGY, FHIP1A, FILIP1, FKBP14, FLNB, FMN2, FN1, FNDC10, FNDC7, FOXP2, FPR3, FRAS1, FREM2, FRK, FRMD1, FRMD4A, FSIP1, FSTL1, FXR2, FXYD5, FZD3, GABRB3, GABRG3, GAL, GALNT17, GALNT18, GALNT6, GAN, GAP43, GAPDH, GARRE1, GAS2, GATA2, GATA6, GBP7, GCDH, GCSAML, GDF15, GDF6, GDF7, GDPD1, GFI1B, GFOD2, GFRA1, GHRH, GIMAP5, GIPC3, GJC1, GLP2R, GLRA1, GLT1D1, GNB5, GNG11, GNLY, GOLGA8M, GOLT1B, GORAB, GP6, GPC1, GPC6, GPHA2, GPHN, GPM6A, GPR108, GPR37, GPR39, GPR55, GRAMD2B, GRIA1, GRIK2, GRIK5, GRIN2A, GRIN2B, GRIN2D, GRIP1, GRK3, GRK4, GRM6, GRWD1, GSTA5, GTF3C5, GUCY1B1, GYPE, GZMA, H3C12, H4C8, HABP2, HAS3, HCN1, HDAC9, HDDC2, HDHD2, HELB, HHIPL1, HJURP, HLA-DRA, HMCN2, HMGCLL1, HNF4G, HNMT, HPSE, HRNR, HS3ST4, HSD17B2, HSPA4, HSPA9, HTR2A, HTR3C, HTR3D, HTRA1, HUNK, IFNA1, IFT20, IFT56, IFT57, IGF2BP2, IGF2R, IGSF5, IL19, IL1R1, IL21R, IL36G, IL37, IMPG1, INHBA, INHBB, INPP1, INPP4B, INSC, IQCJ-SCHIP1, IQGAP3, IRS2, ITGA1, ITGA4, ITGB8, ITLN2, JAKMIP1, JAM3, KANK4, KBTBD11, KBTBD12, KCNA2, KCNA3, KCNC1, KCND3, KCNE3, KCNH1, KCNH7, KCNJ8, KCNK1, KCNK2, KCNT2, KCNU1, KHDRBS3, KIAA1549, KIAA1671, KIAA1755, KIF1B, KIF20B, KIF21A, KIF22, KIF25, KIF2A, KIF5A, KIF6, KIFC1, KLHDC8B, KLHL18, KLHL33, KLHL35, KLRG2, KNL1, KNTC1, KRT2, KRT24, KRT85, KRTAP16-1, KSR2, L3MBTL4, LAD1, LAMP5, LAP3, LARGE1, LCA5, LDAF1, LDB2, LGMN, LIFR, LIN28B, LIN7A, LIN9, LINGO2, LIPH, LIPN, LMLN, LMO2, LMOD2, LMOD3, LMX1A, LPA, LPAR1, LPAR5, LRFN3, LRIG1, LRIG3, LRP2, LRP2BP, LRP6, LRRC10, LRRC37A3, LRRC38, LRRC3B, LRRC4C, LRRC55, LRRC58, LRRD1, LSMEM2, LTBP1, LVRN, LY9, LYL1, LYPD1, LYPD6, LZIC, MACC1, MACIR, MAD2L1, MAF, MAG, MAGI1, MAGI2, MAL2, MALRD1, MAP1LC3B2, MAP3K5, MAP6D1, MAPRE2, MARK1, MAX, MCC, MCEMP1, MCM3, MCOLN2, MCTP1, MDH2, MED12L, MED23, MED6, MEF2C, MEI1, MEI4, MEIS2, MELK, MEOX2, MET, METTL24, MFRP, MFSD11, MFSD2B, MFSD6, MGAM, MGAM2, MGAT4C, MGMT, MGST1, MIA2, MICU3, MIF4GD, MIPEP, MIPOL1, MMAB, MME, MMP15, MMP16, MMP20, MMRN1, MNX1, MOB1B, MORC1, MPL, MPP3, MPP7, MRC1, MREG, MROH2B, MRTO4, MS4A6A, MS4A8, MSANTD3, MTCH2, MTCL1, MTFR2, MTHFSD, MTMR11, MTMR7, MTUS1, MTUS2, MUC12, MUC6, MYBPHL, MYCBPAP, MYH14, MYH6, MYH7, MYO18B, MYO1B, MYO5B, MYO6, MYOCD, NALCN, NALF1, NAT1, NBPF3, NCAPG, NCAPG2, NCKAP5, NCOA4, NDC80, NDRG4, NDUFAF5, NEBL, NECTIN3, NEGR1, NEIL2, NEK10, NELL2, NEXN, NHERF2, NHLRC2, NID2, NINL, NLN, NLRP2, NLRP7, NLRX1, NME9, NMNAT3, NNMT, NOS1, NOX4, NOXRED1, NPAS2, NPFFR2, NPIPB6, NPY1R, NR1H4, NR1I2, NR2C1, NR3C2, NRBP2, NRG1, NRG3, NRP1, NTN1, NTN4, NUAK1, NUDT1, NUDT16, NUDT7, NWD2, NXN, OCA2, ODC1, OGDHL, OGFRL1, OPN3, OPRK1, OPRM1, OR2L13, OR4D11, OR52A1, OR6F1, OR6J1, OR7A5, ORC3, OSBPL3, OSMR, OSTN, OVCH1, OXA1L, P2RX6, PACRG, PADI6, PALM2AKAP2, PALMD, PAPPA, PAPPA2, PAQR8, PAQR9, PARVA, PBX4, PBXIP1, PCDH1, PCDH7, PDCD1LG2, PDE10A, PDE1A, PDE1B, PDE2A, PDE3A, PDE3B, PDE5A, PDILT, PDLIM3, PDZRN3, PDZRN4, PEBP1, PFKFB2, PGBD5, PGCKA1, PHACTR1, PHACTR3, PHLDB2, PHYHIPL, PID1, PIGX, PIP5K1B, PIWIL1, PKHD1, PKHD1L1, PKIA, PLA1A, PLA2G10, PLA2G1B, PLA2G2F, PLAAT1, PLAAT3, PLAG1, PLAUR, PLCE1, PLCH1, PLCXD3, PLEKHA1, PLEKHG1, PLEKHM2, PLPPR1, PLPPR4, PLSCR4, PLXDC2, PLXNA1, PMAIP1, PMVK, PNLIPRP1, PNLIPRP3, POC1A, POC5, POFUT1, POLD2, POLQ, POLR2E, POMZP3, PON1, PON3, POPDC1, POPDC2, POU1F1, PPARG, PPCDC, PPFIA2, PPFIBP2, PPIF, PPP1R1A, PPP1R36, PPP2R1A, PRC1, PRDM1, PRDM6, PRH1, PRIMPOL, PRKACB, PRKAG3, PRKAR2B, PRKCB, PRKCG, PRKCQ, PRKD1, PRKG2, PRKN, PRLR, PRODH2, PRPH, PRR18, PRR7, PRRG4, PRRX1, PRSS27, PRSS50, PRTFDC1, PSMB1, PSMF1, PSRC1, PTGDR2, PTGFR, PTK7, PTN, PTPN22, PTPN3, PTPRB, PTPRG, PTPRK, PTPRM, PTPRN, PTPRT, PTPRZ1, PTS, PURA, PUS1, PVALB, PXDNL, PYHIN1, QTMAN, RAB27B, RAB2B, RABAC1, RAG1, RAI14, RALGPS2, RALYL, RAPGEF4, RAPH1, RASSF5, RASSF8, RB1CC1, RBFOX2, RBL2, RBM18, RBMS3, RBP1, RBP2, RBP5, RBPMS, RDH13, RDM1, RELCH, RELN, RET, RFC3, RFC5, RFX6, RGMB, RGPD2, RGS10, RGS16, RGS21, RGS5, RGS6, RGS7, RGS7BP, RGS9, RGSL1, RHAG, RHBDD1, RHBDL3, RIGI, RIMBP2, RIPOR2, RIT2, RITA1, RMC1, RMDN3, RMND1, RNASE1, RND3, RNF114, RNF122, RNF146, RNF180, RNF183, RNF2, ROBO1, ROBO2, RORA, RP9, RPL26L1, RPL4, RPN1, RPS27A, RRAS2, RSPH1, RSPH6A, RSPO3, RTKN2, RTN1, RUBCN, RUFY4, RUNX1, RUNX1T1, SACK1B, SACK1D, SAMD12, SAMD13, SAMD3, SAMD4B, SAMD5, SASH1, SASS6, SATB2, SAXO6, SCARB2, SCD, SCD5, SCGB2B2, SCGB3A2, SCN8A, SCP2, SDC2, SDR42E1, SEC13, SEC14L5, SEMA3F, SERINC1, SERINC2, SERPINA10, SERPINB11, SERPINE2, SERPINI2, SETBP1, SFRP1, SGCD, SGCE, SGSM1, SH3BP4, SH3D19, SH3GL2, SHANK1, SHC2, SHC4, SHCBP1, SHF, SHISA6, SHISA9, SHOC1, SIAH3, SIGLEC12, SIGLEC8, SIGLEC9, SIK2, SIM2, SIMC1, SINHCAF, SIRPB2, SIX1, SKA2, SKA3, SKAP1, SKIDA1, SKIL, SKP1, SLA2, SLAMF1, SLC10A1, SLC13A1, SLC15A2, SLC15A5, SLC17A1, SLC17A8, SLC19A3, SLC1A6, SLC22A10, SLC22A2, SLC22A3, SLC24A3, SLC24A5, SLC25A13, SLC25A15, SLC25A16, SLC25A21, SLC25A24, SLC25A4, SLC25A44, SLC28A1, SLC35D3, SLC37A1, SLC40A1, SLC44A3, SLC46A2, SLC47A1, SLC4A4, SLC5A11, SLC6A15, SLC7A13, SLC8A3, SLC9A9, SLIT2, SLITRK3, SMARCAL1, SMC2, SMCO4, SMCP, SMIM14, SMOC2, SMOX, SMPDL3A, SNAP29, SNCA, SNCAIP, SNTG1, SNTG2, SNTN, SNX16, SNX7, SORBS2, SORCS1, SORCS2, SOWAHA, SOX13, SOX5, SP100, SP7, SPAG16, SPAG4, SPAG6, SPATA18, SPATA31D3, SPC25, SPECC1, SPINT2, SPMIP8, SPOCD1, SPRY4, SPSB4, SPTA1, SPTB, SPTLC3, SRC, SRCIN1, SRRM4, SSTR5, ST6GAL2, ST8SIA3, ST8SIA4, ST8SIA6, STAB2, STAC2, STAM, STAP1, STARD13, STIL, STK39, STOX2, STPG2, STRA8, STT3A, STUM, STXBP2, STXBP5, SUCLG2, SULF1, SULT1B1, SULT2B1, SUPT7L, SVIP, SWI5, SYCP2L, SYK, SYNPR, SYT17, SYT9, TACC2, TACO1, TAF1A, TAF1C, TAFA1, TANGO6, TAS1R3, TAS2R1, TBATA, TBC1D12, TBC1D17, TBPL2, TBR1, TBX15, TBX18, TBX19, TBX2, TBX3, TBXAS1, TCF7, TCF7L1, TCN2, TCP11L2, TCTN2, TDO2, TDRD1, TDRD9, TEAD1, TEC, TEKT3, TEKT5, TENM3, TENM4, TENT5A, TEPSIN, TESPA1, TFAM, TFEC, TGFBR3, THEMIS, THSD4, THSD7A, THSD7B, THUMPD2, TICRR, TJP1, TLDC2, TLL1, TLN1, TMC7, TMED3, TMEFF2, TMEM108, TMEM117, TMEM132D, TMEM14C, TMEM163, TMEM176A, TMEM178B, TMEM192, TMEM213, TMEM240, TMEM243, TMEM25, TMEM258, TMEM40, TMEM82, TMEM98, TMIGD1, TMPRSS12, TMPRSS13, TMPRSS4, TMTC1, TNFRSF10B, TNFRSF13B, TNFRSF21, TNFSF4, TNIK, TNIP3, TNNT1, TNNT3, TNS4, TOE1, TOPAZ1, TOR1AIP1, TOX3, TPM4, TPO, TPRG1, TPRX1, TRABD2B, TRAIP, TRAPPC3L, TREML1, TRIB2, TRIM10, TRIM15, TRIM40, TRIM42, TRIM44, TRIM58, TRIM9, TRIP13, TRMT1, TRPC6, TRPS1, TSBP1, TSHZ2, TSKU, TSLIG3A, TSPAN12, TSPAN15, TTC27, TTC6, TTK, TTLL2, TTLL3, TUBA8, TUBAL3, TUSC3, TWIST2, TXNDC2, UBA3, UBE2C, UBE2E2, UBE2U, UBFD1, UEVLD, UFC1, UGT2B10, UGT2B4, ULK3, UMOD, UNC5D, UNC93A, UQCC3, USH2A, USP28, UXS1, VANGL1, VASH1, VAT1L, VAV1, VAV3, VAX1, VCL, VPS45, VSTM4, VWA5A, VWF, WASF3, WDR27, WDR48, WDR76, WFS1, WLS, WNT2B, WRAP53, WSCD1, WT1, WTIP, WWTR1, XIRP2, XKR3, XPNPEP1, XRCC2, YAP1, YIF1B, YIPF2, ZBED5, ZBTB45, ZEB1, ZFHX4, ZFP36, ZFP36L1, ZIC5, ZMYND12, ZNF114, ZNF2, ZNF267, ZNF337, ZNF33A, ZNF34, ZNF35, ZNF366, ZNF385C, ZNF430, ZNF431, ZNF514, ZNF517, ZNF518B, ZNF532, ZNF556, ZNF608, ZNF680, ZNF714, ZNF804A, ZNF823, ZNF852, ZNF91, ZP3

Column: cr2017121x5.xlsx-TableS9-id; cr2017121x6.xlsx-TableS9-id; cr2017121x10.xlsx-TableS9-id; cr2017121x9.xlsx-TableS9-id; cr2017121x4.xlsx-TableS9-id; and 2 more
Caption: Differential 5hmC loci in gene bodies detected at 5% FDR and 1.2 fold-change in the plasma cfDNA from discovery batch of colorectal cancer patients  Click here for additional data file
Genes (159): ADPRH, ADRA1D, ADRM1, AGPAT2, AIFM3, ALDH3B1, AMBN, APELA, APMAP, ARAP1, ATG9A, ATOSA, AZU1, BIRC7, BMP1, BOP1, C1orf198, CABLES2, CCDC110, CCN4, CD300LB, CD93, CDA, CDHR5, CEACAM3, CFAP96, CHTF18, CLDN15, COX19, CTSD, CYP2W1, DBT, DIPK1B, EIF4E1B, ENAM, ENTREP1, EPPK1, ESRRG, FCGR3A, FCN1, FMNL1, FOLR3, FSCN1, GALNS, GATA6, GJC2, GPIHBP1, GSDMA, HAPLN1, HCK, HOXA3, HRH1, IFFO1, IGHMBP2, IL17RA, IL5RA, INHBA, ITGB2, KCNN4, KCNQ2, KIF21B, KIFC1, KLB, LAIR1, LFNG, LRP1, LRRC32, LSP1, LTB4R, MADCAM1, MIDN, MIS18A, MNDA, MROH6, MSC, MSRB1, MUC5B, MYEOV, NCLN, NDUFB10, NECTIN4, NKAIN4, NLRP3, NOC4L, NOS3, NOTCH1, NOTUM, NPTX1, NTSR1, NUDT14, ODR4, OPRL1, PARVG, PDGFA, PDLIM2, PIK3C2G, PITX1, PLEC, PLOD1, PLOD3, PLPPR3, PMEPA1, POU2F2, PPP1R16A, PREX1, PTK6, PXN, RAB31, RELT, RHPN1, RTF2, S100A2, SAC3D1, SACK1F, SACK1H, SBNO2, SEC61B, SEL1L, SEMA6B, SIGLEC7, SIRT6, SLC16A3, SLC25A4, SLC34A3, SLCO4A1, SLX9, SNAPC4, SPI1, SPRY2, SRMS, ST13, STAB1, SULF2, TBX2, TCEA2, TGFBI, TGM2, TKT, TLR4, TMEM150C, TMEM161B, TMEM171, TMEM176A, TMEM71, TNK2, TNNI2, TOP1MT, TSPAN14, TTYH3, TXNIP, WDR88, YWHAH, ZC3H3, ZNF493, ZNF57, ZNF626, ZNF628, ZNF726, ZYX

Column: cr2017121x5.xlsx-TableS10-plasma_cfDNA; cr2017121x6.xlsx-TableS10-plasma_cfDNA; cr2017121x10.xlsx-TableS10-plasma_cfDNA; cr2017121x9.xlsx-TableS10-plasma_cfDNA; cr2017121x4.xlsx-TableS10-plasma_cfDNA; and 2 more
Caption: Differential 5hmC loci in gene bodies detected at 5% FDR and 1.2 fold-change in the plasma cfDNA from discovery batch of colorectal cancer patients  Click here for additional data file
Genes (86): ACSM4, ADAMTS9, ARHGAP28, AXIN2, BMP2, BMPER, BNC2, BRINP1, C6orf118, C6orf15, CADPS2, CALR, CCDC8, CCDC85A, CCT8L2, CD1A, CD300E, CDH11, CIMAP1D, CKAP2, COL8A1, CYP1A2, DCLK1, DPM2, EFEMP1, EXOSC4, FAM13C, FAM43A, FBXL7, FCER1A, FNDC10, GATA6, H4C8, HTR3D, IL36G, IMPG1, LAMP5, LDB2, LMOD2, LRRC3B, LVRN, MED6, MEIS2, MEOX2, MFRP, MRC1, NOS1, NPIPB6, OR6F1, OSMR, OVCH1, PALM2AKAP2, PCDH7, PDE10A, PDE5A, PEBP1, PLAAT1, PLCXD3, PMAIP1, POU1F1, PTPRB, RABAC1, RBMS3, RDM1, RMC1, RNF183, RUNX1T1, SAMD5, SNTG2, SPATA18, SPRY4, SULF1, TBR1, TLL1, TMC7, TMEM98, TNNT1, UBE2C, UQCC3, WLS, WTIP, ZIC5, ZNF431, ZNF518B, ZNF714, ZNF852

Column: cr2017121x5.xlsx-TableS10-tissue_gDNA; cr2017121x6.xlsx-TableS10-tissue_gDNA; cr2017121x10.xlsx-TableS10-tissue_gDNA; cr2017121x9.xlsx-TableS10-tissue_gDNA; cr2017121x4.xlsx-TableS10-tissue_gDNA; and 2 more
Caption: Differential 5hmC loci in gene bodies detected at 5% FDR and 1.2 fold-change in the plasma cfDNA from discovery batch of colorectal cancer patients  Click here for additional data file
Genes (98): ADPRH, ADRA1D, AGPAT2, AIFM3, APELA, APMAP, AZU1, BIRC7, C1orf198, CCDC110, CCN4, CD300LB, CD93, CDA, CEACAM3, CFAP96, CLDN15, DBT, DIPK1B, EIF4E1B, ENAM, ENTREP1, ESRRG, FCGR3A, FCN1, FOLR3, FSCN1, GATA6, GPIHBP1, GSDMA, HCK, HOXA3, HRH1, IFFO1, IGHMBP2, IL17RA, IL5RA, INHBA, KCNN4, KCNQ2, KIF21B, KIFC1, KLB, LAIR1, LRRC32, MADCAM1, MNDA, MSC, MSRB1, MYEOV, NCLN, NDUFB10, NECTIN4, NLRP3, NOTUM, NPTX1, NTSR1, ODR4, OPRL1, PARVG, PITX1, POU2F2, PPP1R16A, PREX1, RAB31, RTF2, SAC3D1, SACK1F, SACK1H, SEC61B, SEL1L, SEMA6B, SIGLEC7, SIRT6, SLC25A4, SLC34A3, SPI1, SPRY2, ST13, SULF2, TBX2, TCEA2, TGFBI, TGM2, TLR4, TMEM150C, TMEM171, TMEM176A, TMEM71, TOP1MT, TSPAN14, TXNIP, WDR88, YWHAH, ZNF493, ZNF57, ZNF628, ZYX
